Paper: PMC9122526
Gene lists read by software from the paper's tables and supplementary files (Rummagene). Names were converted to human gene symbols, whatever the organism studied; row order is not kept.

Column: afac079.nxml--Unnamed_1
Caption: The list of all instruments associations for 25(OH)D is shown in **Table 1**  Summary results of the six genetic loci of serum vitamin DGCCYP2R1NADSYN1/DHCR7AMDHD1SEC23ACYP24A1
Genes (5): AMDHD1 CYP24A1 CYP2R1 GC SEC23A
